Paper: PMC4852926
Source: Rummagene, which extracts columns of genes from supplementary tables. Genes are given as human symbols even where the study used another organism, and not in the table's order.

Column: pone.0154512.s002.docx-0-Gene_ID
Caption: HCV patients (5 F0-F1 and 7 F2-F4) and 5 healthy subjects (see Table in **S1 Table**)  Differential gene expression of type I IFN pathway genes in PBMCs of HCV- chronically infected patients compared to control subjects.(DOCX)  Click here for additional data file
Genes (42): MX1, TLR9, TLR7, IRF2, TICAM1, MAL, IL10, IFIT1, IFITM3, PSME2, IFNAR1, IFI16, CXCL10, TLR3, IFIT2, IFIT3, TNFSF10, STAT1, HLA-G, JAK1, CCL2, GBP1, STAT2, NOS2, OAS1, ISG15, IFITM1, SOCS1, STING1, STAT3, IFI6, PRKCZ, MX2, IRF5, SHB, IFNB1, BST2, BAG3, PML, IRF7, TLR8, IFI27

Column: pone.0154512.s002.docx-0-Gene_ID_1
Genes (42): IFNE, EIF2AK2, CD80, IFI30, RIGI, ISG20, CCL5, IL6, IFNW1, CAV1, NMI, MNDA, HLA-A, MYD88, CD86, TYK2, IRF9, IFITM2, ADAR, CD70, CRP, HLA-E, HLA-B, TIMP1, IFIH1, CDKN1B, IFNA4, IRF1, MET, IFNA2, IRF3, IL15, TRAF3, JAK2, CIITA, SH2D1A, OAS2, CASP1, TAP1, VEGFA, IFNAR2, IFNA1
